Paper: PMC10298527
Source: Rummagene, which extracts columns of genes from supplementary tables. Genes are given as human symbols even where the study used another organism, and not in the table's order.

Column: genes-14-01235.pdf-5-Unnamed_0
Genes (16): FHL2, E2F3, CRTAC1, IGF1, IGF2, GALNTL6, CPNE5, NOS3, GDF5, ILRUN, CRTC1, HSD17B14, IGSF3, MTHFR, HIF1A, IL6

Column: genes-14-01235.pdf-9-Unnamed_0
Genes (5): ZKSCAN5, SLC39A8, RMC1, TFAP2D, ZNF608
